Source: Rummagene, which extracts columns of genes from supplementary tables. Genes are given as human symbols even where the study used another organism, and not in the table's order.

Genes (6): FGFR4, MYOD1, QKI, RAD51B, SOX18, SOX8
Column: main.nxml--Unnamed_0
Caption: MYOD1SOX8QKIRAD51BFGFR4SOX18

Paper: PMC8346656
